Paper: PMC8223391
Gene lists read by software from the paper's tables and supplementary files (Rummagene). Names were converted to human gene symbols, whatever the organism studied; row order is not kept.

Column: 12859_2021_4268_MOESM2_ESM.xlsx-Additional_file_2-SLE
Caption: deregulated genes in SLE, 367 in SjS, 743 in RA, 45 in SSc and **2**  Additional file 2. Significant biomarkers for each disease. Excel spreadsheet with the significant biomarkers found in the use case 2 for each disease, including the mean log2 FC between case and control samples for each gene
Genes (1673): ABCA1, ABCB1, ABCB4, ABCB9, ABCG1, ABHD6, ABI2, ABLIM1, ABLIM3, ACACB, ACKR3, ACOT13, ACOT9, ACP2, ACSL1, ACSL3, ACSL4, ACTA2, ACTR1B, ADAM10, ADAM9, ADAMTS1, ADAMTSL4, ADAP2, ADAR, ADARB1, ADD2, ADGRE3, ADGRG1, ADGRG3, ADGRL1, ADM, ADRB2, ADTRP, AFF3, AGAP1, AGRN, AHCYL1, AHCYL2, AHSP, AIM2, AIRIM, AK5, AKAP11, AKAP12, AKR1B1, AKR1C3, AKR7A2, AKT3, AKTIP, ALAS1, ALAS2, ALDH1A1, ALDH5A1, ALDOC, ALMS1, ALOX15B, ALOX5AP, ALPK1, ANG, ANKFY1, ANKH, ANKRD36B, ANKRD46, ANKRD55, ANXA2, ANXA3, ANXA4, APBA2, APBB1, APEX1, APOBEC3A, APOBEC3B, APOBR, APOL1, APOL2, APOL6, APRT, AQP3, AQP9, ARF4, ARG1, ARHGAP32, ARHGEF18, ARK2N, ARL4A, ARL4C, ASAP1, ASB13, ASGR2, ASPH, ASPM, ASTE1, ATAD2, ATF3, ATF7IP2, ATG3, ATG7, ATM, ATOX1, ATP6V0E2, ATP6V1C1, ATP8B4, ATXN1, ATXN2, ATXN7L3B, AURKA, AURKB, AUTS2, AZI2, B3GNT2, B4GALT5, BACH1, BACH2, BAG3, BAHD1, BAK1, BANK1, BARD1, BATF, BAZ1A, BCAS4, BCAT1, BCL11A, BCL11B, BCL2A1, BCL3, BCL6, BCL9, BCS1L, BEST1, BEX4, BIK, BIN1, BIRC2, BIRC5, BLK, BLM, BLOC1S1, BLVRA, BPGM, BPI, BRCA1, BRD3OS, BST1, BST2, BTG3, BUB1, BUB1B, BUB3, C11orf21, C1GALT1, C1GALT1C1, C1QB, C2, C2orf68, C3AR1, C5AR1, CA1, CA4, CA5B, CACNA1A, CACNA1E, CACNA1I, CACNA2D3, CAMK1D, CAMK2N1, CAMK4, CAMP, CAND2, CAPG, CAPN5, CAPRIN2, CAPZA1, CAPZA2, CASP1, CASP3, CASP4, CASP5, CASP7, CAT, CBFA2T2, CBR1, CBR3, CBX7, CCDC92, CCL3, CCL3L1, CCL5, CCNA2, CCNB1, CCNB2, CCNG1, CCNI, CCPG1, CCR1, CCR3, CCR6, CCR7, CCRL2, CD14, CD160, CD163, CD164, CD177, CD19, CD1A, CD1C, CD1D, CD2, CD200, CD22, CD24, CD244, CD247, CD248, CD27, CD28, CD2AP, CD300A, CD38, CD3E, CD4, CD40, CD40LG, CD44, CD47, CD5, CD52, CD55, CD58, CD59, CD6, CD63, CD69, CD7, CD72, CD74, CD79A, CD79B, CD96, CDA, CDC20, CDC25B, CDC42EP3, CDIP1, CDK1, CDK14, CDK17, CDKN1A, CDKN1C, CDKN2C, CDS2, CDT1, CEACAM1, CEACAM3, CEACAM4, CEACAM6, CEACAM8, CEBPD, CEBPE, CEBPG, CENPM, CENPN, CENPU, CEP15, CEP68, CERK, CES1, CETN3, CFAP410, CFLAR, CHD1, CHEK1, CHIC2, CHMP2A, CHMP5, CHMP7, CHN2, CHST12, CHST15, CHSY1, CIITA, CIRBP, CIRSR, CISH, CKAP4, CKB, CKLF, CKS2, CLC, CLCF1, CLEC1B, CLEC2B, CLEC4E, CLEC5A, CLEC7A, CLIC1, CLIC3, CLIC4, CLSTN1, CLU, CMC2, CMPK1, CMTR1, CNIH1, CNIH4, CNN3, CNNM3, CNP, CNTNAP2, COBLL1, COL9A2, COL9A3, COLGALT2, COLQ, COPG1, COQ8A, CORO1C, COX11, COX7A2, COX7B, CPA3, CPEB3, CPSF1, CPT1B, CPVL, CR1, CR2, CREB5, CREBZF, CREG1, CRIP1, CRIP2, CRLF3, CRTAP, CRY1, CRY2, CSGALNACT1, CSGALNACT2, CSTA, CTBS, CTNNAL1, CTRL, CTSA, CTSD, CTSF, CTSG, CTSL, CTSW, CUL1, CXCL1, CXCL10, CXCL8, CXCR2, CXCR3, CXCR5, CXCR6, CYBB, CYFIP2, CYP2U1, CYP4F3, CYSLTR1, CYTH3, DAAM2, DAPP1, DBNDD1, DBP, DCPH1, DCPS, DCTN4, DCTN6, DDAH2, DDHD2, DDIT3, DDR1, DDX17, DDX60, DEFA1, DEFA1B, DEFA3, DEFA4, DENND10, DENND1A, DENND1B, DENND2D, DENND3, DERA, DET1, DGKA, DHCR24, DHRS3, DHRS7B, DHRS9, DHX58, DHX9, DIAPH2, DLG5, DNAJA1, DNAJA3, DNAJB1, DNAJC15, DNAJC24, DNAJC3, DOCK4, DOK3, DPEP2, DPH5, DPP4, DRAM1, DRAP1, DSP, DTL, DUSP1, DUSP14, DUSP3, DUSP5, DYNLT1, DYRK2, DYSF, E2F2, EAF2, ECE1, ECHDC3, ECI2, ECT2, EDAR, EDEM2, EEF1B2, EEF1G, EEF2, EEIG1, EFHC2, EGR1, EHD4, EIF2AK2, EIF2D, EIF3C, EIF3D, EIF3E, EIF3F, EIF3H, EIF3K, EIF3L, EIF4A2, EIF4B, EIF4G3, ELANE, ELAPOR1, ELL2, ELOVL4, EMC2, EMC7, EMC9, EMP1, ENO2, ENOSF1, ENTPD1, ENTR1, ENY2, EP400, EPB41, EPB41L3, EPHA1, EPHA4, EPHB2, EPHB6, EPHX2, EPPK1, ERAP2, ERGIC2, ERLIN1, ERMP1, ERO1A, ESYT1, ETNK1, ETS1, ETV6, ETV7, EVI2A, EVL, EXD2, EZH2, F5, FABP5, FAM13A, FAM168B, FAM184A, FAM86B1, FAM8A1, FANCI, FANCL, FAR2, FAS, FBL, FBLN5, FBXL5, FBXO21, FCAR, FCER1A, FCER1G, FCER2, FCGBP, FCGR1A, FCGR2A, FCGR2B, FCGR3A, FCGR3B, FCHO1, FCMR, FCN1, FCRL2, FEN1, FES, FEZ1, FFAR2, FGL2, FHIT, FHL1, FHL2, FKBP5, FLT3LG, FLVCR2, FNBP4, FNDC3B, FOLR3, FOS, FOSB, FOXM1, FOXO1, FPR1, FPR2, FRAT2, FTO, FUT4, FXYD6, FYN, G0S2, GAB2, GABARAPL1, GADD45A, GADD45B, GAL3ST4, GALNT12, GALNT14, GAPDH, GARRE1, GASK1B, GATA2, GATA3, GBA1, GBP1, GBP2, GCA, GCH1, GCNT1, GDF11, GEMIN4, GGA2, GGH, GIMAP6, GINS1, GINS2, GK, GLA, GLOD4, GLRX, GLS, GLS2, GMFG, GMNN, GMPR, GNA15, GNG10, GNG5, GNG7, GNLY, GNS, GOLGA8A, GOLGA8B, GOLT1B, GPA33, GPD1L, GPD2, GPR162, GPR18, GPR183, GPR27, GPR68, GPRASP1, GRAMD1B, GRAP, GRB10, GRN, GSAP, GSPT2, GSTA4, GSTM2, GSTM3, GSTO1, GSTP1, GTF2B, GTPBP1, GTPBP2, GYG1, GYPB, GZMA, GZMB, GZMK, GZMM, H1-0, H1-2, H2AC18, H2AC19, H2AC6, H2AC8, H2AJ, H2BC11, H2BC12, H2BC21, H2BC5, H2BC9, H3C4, H3C6, H4C11, H4C8, HABP4, HACD2, HADH, HAT1, HBA1, HBA2, HBB, HBD, HBG1, HBG2, HCAR3, HDAC1, HDAC4, HDC, HERC5, HERC6, HINT1, HIP1R, HIRA, HK3, HKDC1, HLA-DMA, HLA-DMB, HLA-DOA, HLA-DOB, HLA-DPA1, HLA-DPB1, HLA-DQB1, HLA-DRA, HLA-DRB3, HLA-DRB5, HLTF, HLX, HMBS, HMGB2, HMMR, HNRNPA0, HNRNPDL, HOOK1, HOPX, HOXB2, HP, HPSE, HSF2, HSP90AB1, HSP90B1, HSPA6, HSPA8, HTATIP2, ICA1, ICAM3, ID3, IDH1, IDH2, IFI16, IFI27, IFI30, IFI35, IFI44, IFI44L, IFI6, IFIH1, IFIT1, IFIT2, IFIT3, IFIT5, IFITM1, IFITM2, IFITM3, IFNGR1, IFNGR2, IFRD1, IGF1R, IGF2BP3, IGFBP7, IGSF6, IL10RB, IL13RA1, IL15, IL15RA, IL16, IL18R1, IL18RAP, IL1B, IL1R2, IL1RN, IL21R, IL23A, IL24, IL27RA, IL2RB, IL32, IL5RA, IL7R, IMP3, IMPA2, IMPDH2, INPP4B, INSL3, INTS12, IRAK3, IRF7, IRF8, IRF9, ISG15, ISG20, ITFG1, ITGA2B, ITGA6, ITGAM, ITK, ITPKB, JADE1, JAK1, JAK2, JAM3, JCHAIN, JMJD7-PLA2G4B, JPT1, JUN, JUNB, JUP, KAT2A, KAT2B, KAT6B, KCNJ15, KCNJ2, KCNN4, KHDC4, KIAA0040, KIAA0319L, KIF11, KIF14, KIF1B, KIF5C, KIFC1, KIR2DL1, KLF10, KLF12, KLF5, KLF6, KLHDC3, KLHL2, KLHL3, KLRB1, KLRC1, KLRC2, KLRC3, KLRD1, KLRF1, KLRG1, KLRK1, KMO, KMT2A, KPNA2, KPTN, KRT1, KRT10, KRT23, LAG3, LAMC1, LAMP2, LAMP3, LAP3, LARGE1, LAT, LAX1, LBH, LCK, LCMT2, LCN2, LDHA, LDHB, LDLRAP1, LDOC1, LEF1, LGALS1, LGALS3, LGALS3BP, LGALS8, LGALS9, LGALSL, LHFPL2, LILRA3, LILRA4, LILRA5, LILRA6, LILRB2, LIMA1, LIMK2, LIN7A, LIPT1, LMNB1, LMO2, LRIG1, LRRN3, LSM3, LSP1, LTA4H, LTB, LTB4R, LTBP3, LTBR, LTF, LXN, LY6E, LY9, LY96, LYRM1, LYRM4, MACIR, MAD2L1, MAD2L1BP, MAFB, MAGED1, MAK, MAN1A1, MAN1C1, MANF, MANSC1, MAP2K6, MAP3K14, MAP3K4, MAP3K5, MAP3K7CL, MAP4K1, MAPK14, MAPRE2, MARCKS, MARCKSL1, MARCO, MAST3, MATK, MBNL2, MCL1, MCM4, MCM6, MCTP1, MCTP2, MCUR1, MEAF6, MEF2A, MEFV, MEGF6, MEN1, METTL8, MFNG, MGAM, MGLL, MICAL2, MICB, MID2, MILR1, MMP28, MMP8, MMP9, MNDA, MOAP1, MOB1A, MORC4, MOXD1, MPO, MPRIP, MR1, MRFAP1L1, MRNIP, MRPL13, MRPL15, MRPL22, MRPL28, MRPL42, MRPL44, MRPS27, MS4A1, MS4A2, MS4A3, MS4A4A, MSANTD2, MSRB1, MSRB2, MT1E, MT1F, MT1G, MT1X, MT2A, MTARC1, MTF1, MTHFD2, MTMR6, MTX1, MX1, MX2, MXD1, MYB, MYBL1, MYBPC3, MYC, MYD88, MYDGF, MYG1, MYL6B, MYL9, MYO9A, MYOF, MYOM2, MZB1, MZF1, MZT2A, N4BP1, NAAA, NABP1, NADK, NAGK, NAIP, NAMPT, NANS, NAP1L1, NAP1L2, NAP1L3, NAPA, NAT1, NAT10, NBN, NBPF1, NBPF11, NCALD, NCAM1, NCAPG, NCF2, NCF4, NCR3, NDC80, NDRG2, NDUFAF1, NDUFB3, NECTIN2, NEFL, NELL2, NETO2, NEU1, NFATC3, NFE2, NFIL3, NFKBIA, NIBAN1, NINJ1, NIPAL3, NIPSNAP1, NKTR, NLRP2, NME1, NME3, NMI, NMT2, NOD2, NOP10, NOP53, NPDC1, NPIPA1, NPL, NPM1, NQO2, NR1D2, NR3C2, NRAS, NRBF2, NSF, NSG1, NSUN3, NSUN7, NT5C2, NT5DC2, NT5E, NT5M, NUCB2, NUCKS1, NUP43, NUSAP1, OAS1, OAS2, OAS3, OASL, OFD1, OGFRL1, OLFM1, OLFM4, ORM1, OSBPL10, OSGEPL1, OSM, OTOF, OVGP1, P2RX1, P2RY10, P2RY13, P2RY14, PABPC1, PABPC4, PADI4, PAFAH2, PAK1, PALLD, PALM2AKAP2, PANK2, PARP11, PARP12, PASK, PBXIP1, PCBP2, PCDH9, PCK2, PCLAF, PCMTD2, PCNA, PCSK5, PCSK7, PCYOX1, PCYOX1L, PDHX, PDIA5, PDLIM7, PDPR, PDZK1IP1, PEBP1, PELI1, PELI2, PER3, PFAS, PFKFB3, PFKFB4, PFKP, PFN2, PGAP1, PGAP3, PGGHG, PGLYRP1, PGS1, PHACTR2, PHB2, PHC1, PHC2, PHF11, PHLPP2, PI3, PID1, PIK3C2B, PIK3IP1, PILRB, PITPNC1, PJA1, PKIA, PKIG, PLAAT3, PLAG1, PLAUR, PLBD1, PLCB1, PLEK, PLEKHA1, PLEKHB1, PLEKHO2, PLK4, PLOD2, PLS1, PLSCR1, PLXDC1, PLXDC2, PMAIP1, PMEPA1, PML, PMP22, PNMA1, PNMA3, PNOC, POGK, POLE2, POLR1E, POM121C, POMP, POP5, PPCDC, PPIB, PPM1F, PPP1R13B, PPP1R2, PPP1R3D, PPP2R3C, PRC1, PRDM1, PRDM11, PRDX4, PRF1, PRKACB, PRKAG2, PRKCA, PRKCH, PRKRA, PRMT2, PRMT2IP, PRNP, PRPF38B, PRPF8, PRRC2B, PRRG4, PRSS23, PRUNE2, PSMA3, PSMA4, PSMA6, PSMB8, PSMB9, PSMD14, PSME2, PSTPIP2, PTCD3, PTDSS1, PTEN, PTER, PTGDR, PTGDR2, PTGDS, PTGS2, PTP4A1, PTPN4, PTPRCAP, PTPRK, PTPRN2, PTPRS, PTTG1, PUDP, PURA, PVRIG, PYHIN1, QPCT, RAB11FIP3, RAB13, RAB1A, RAB20, RAB31, RAB5IF, RAB8A, RAB8B, RABL2A, RABL2B, RACGAP1, RAD51, RAD51AP1, RADX, RALB, RALGPS1, RAP1GAP, RAP2C, RAPGEF6, RASA3, RASA4, RASGRP1, RASSF1, RBBP8, RBCK1, RBL2, RBM14, RBM15B, RBM47, RBM4B, RBM6, RBMX, RBX1, RCAN3, REC8, RECK, RELB, RETN, REV1, RFTN1, RGCC, RGL1, RGS2, RHBDF2, RHOB, RHOBTB3, RHOF, RHOH, RHOT1, RIGI, RIMS3, RIN2, RIT1, RNASE2, RNASE3, RNASE4, RNASE6, RNF125, RNF19B, RNF24, RNF44, ROBO3, RORA, RORC, RPA2, RPH3A, RPL10A, RPL13, RPL13A, RPL14, RPL15, RPL18, RPL22, RPL26L1, RPL3, RPL31, RPL35, RPL4, RPL5, RPL6, RPL7, RPL7A, RPL8, RPL9, RPLP0, RPS10, RPS14, RPS2, RPS23, RPS26, RPS27L, RPS28, RPS3, RPS3A, RPS4X, RPS4Y1, RPS5, RPS6, RPS6KA5, RPS8, RPSA, RRAGD, RRAS, RRAS2, RRM2, RRN3, RSAD1, RSAD2, RSL1D1, RTCA, RTL10, RTN1, RTP4, RUBCN, RUBCNL, RUNX3, S100A11, S100A12, S100A6, S100A8, S100A9, S100P, S1PR1, S1PR5, SALL2, SAMD4A, SAMD9, SAMSN1, SAP30, SAR1A, SAR1B, SAT1, SATB1, SBNO2, SCAF4, SCAND1, SCAP, SCARB2, SCCPDH, SCD, SCD5, SCML1, SCO2, SCRN1, SDAD1, SDF2L1, SDR39U1, SEC14L1, SEC24A, SEC31B, SECTM1, SELL, SELP, SEMA4A, SEMA4C, SEPTIN6, SEPTIN7, SEPTIN9, SERF1B, SERPINA1, SERPINB1, SERPINF1, SERPING1, SERTAD2, SESN1, SETD6, SF1, SF3A3, SGCE, SGK1, SGPP1, SGSM2, SGSM3, SH2B1, SH3BP4, SH3GLB1, SH3PXD2A, SH3YL1, SHFL, SIDT1, SIGIRR, SIGLEC1, SIGLEC5, SIL1, SIN3B, SKAP1, SLA, SLC16A10, SLC16A3, SLC16A6, SLC1A4, SLC22A17, SLC22A4, SLC25A37, SLC25A5, SLC25A6, SLC27A3, SLC29A2, SLC2A14, SLC2A3, SLC2A4RG, SLC2A5, SLC31A2, SLC35B1, SLC35E2B, SLC36A1, SLC38A1, SLC39A4, SLC3A2, SLC41A3, SLC44A1, SLC5A3, SLC67A1, SLC7A5, SLC7A6, SLC9A7, SLC9A8, SLCO3A1, SLFN12, SLIRP, SLPI, SMAD1, SMAD5, SMAD7, SMARCD3, SMCHD1, SMPD3, SNRNP70, SNRPG, SNURF, SOCS1, SOCS2, SOCS3, SOD2, SORBS3, SORL1, SORT1, SP100, SP110, SP140, SPATA2L, SPATS2L, SPC24, SPCS3, SPG11, SPI1, SPIB, SPOCK2, SPON2, SPTLC2, SQOR, SRBD1, SRGAP2, SRGN, SRPK1, SRSF5, SRSF7, SRSF8, SSBP2, ST13, ST3GAL6, ST6GAL1, ST8SIA4, STAB1, STAM2, STAT1, STAT2, STAT3, STEAP4, STIL, STK17B, STMN3, STOM, STX11, STX3, SUB1, SULT1A2, SULT1B1, SUN2, SWAP70, SYPL1, SYTL2, TACSTD2, TAF15, TAF4, TANK, TAP1, TAP2, TARP, TASL, TBC1D17, TBC1D2, TBC1D31, TBC1D4, TBC1D9, TBK1, TBL1X, TBX21, TCF7, TCFL5, TCL1A, TCN1, TCN2, TCTN1, TDRD7, TENT5A, TENT5C, TFDP1, TFE3, TFEC, TGFB3, TGFBI, TGFBR3, THAP11, THBS1, THNSL1, THUMPD1, TIAM1, TIGAR, TIMM10, TIMM22, TIMM23, TIMM8B, TIMP1, TIMP2, TK1, TKTL1, TLE2, TLE3, TLE4, TLE5, TLR1, TLR2, TLR4, TLR5, TLR6, TLR7, TLR8, TMC6, TMCC2, TMEM109, TMEM123, TMEM134, TMEM140, TMEM158, TMEM176A, TMEM177, TMEM204, TMEM223, TMEM268, TMEM33, TMEM62, TMEM8B, TNFAIP3, TNFAIP6, TNFRSF17, TNFRSF21, TNFRSF25, TNFSF10, TNFSF8, TNS3, TOM1, TOMM20, TOMM7, TOP1, TOP2A, TOR1A, TOR1B, TP53I3, TPCN1, TPM2, TPPP3, TPST1, TPST2, TPX2, TRAF3IP3, TRAF5, TRAFD1, TRANK1, TRAPPC6A, TREX1, TRIB1, TRIM21, TRIM22, TRIM25, TRIM28, TRIM32, TRIM34, TRIM38, TRIM44, TRIM5, TRIM68, TRIP6, TRIT1, TRMT13, TRPC1, TSHZ2, TSPAN13, TSPAN32, TSPOAP1, TSPYL1, TTC19, TTC3, TTC9, TUBB2A, TUBG1, TUFT1, TUT4, TUT7, TXK, TXN, TXNDC5, TYMP, TYMS, TYROBP, UBASH3A, UBE2C, UBE2G2, UBE2I, UBE2J1, UBE2L6, UBR2, UCHL3, UCK2, UCP2, UGCG, UNC119B, UNC93B1, UPB1, UPP1, URGCP, USE1, USP13, USP15, USP18, USP25, USP53, UST, UXT, VAMP5, VASH1, VCAN, VCPIP1, VEGFB, VIPR1, VNN1, VPREB3, VPS51, VPS9D1, VRK1, VRK2, WARS1, WDCP, WDFY3, WDR59, WDR5B, WDR6, WDR82, WIPI1, WSB1, WSB2, WWP1, XAF1, XK, YIPF1, YPEL1, YWHAH, ZBP1, ZBTB20, ZBTB40, ZBTB44, ZBTB5, ZC3HAV1, ZCCHC14, ZCCHC2, ZFP36L2, ZFYVE26, ZMAT3, ZMYND11, ZNF12, ZNF134, ZNF211, ZNF232, ZNF239, ZNF248, ZNF264, ZNF266, ZNF302, ZNF329, ZNF337, ZNF365, ZNF395, ZNF419, ZNF500, ZNF529, ZNF571, ZNF573, ZNF606, ZNF609, ZNF671, ZNF692, ZNF721, ZNF813, ZNF83, ZNF84, ZNF862, ZNF91, ZNG1A, ZNG1B, ZNG1E, ZNG1F, ZSCAN18, ZWINT

Column: 12859_2021_4268_MOESM2_ESM.xlsx-Additional_file_2-SjS
Genes (324): ACTN1, ACTR3, ADAM10, ADAR, AGPAT5, AIM2, AKR1C3, AMMECR1L, AMN1, ANXA4, ARFIP1, ASCC2, ATF1, ATP2B1, B2M, BCAT1, BCL2A1, BIRC2, BPGM, BSCL2, BST2, BTN3A3, C16orf54, C1D, C1orf162, C2CD5, C3AR1, CALHM6, CAPZA1, CARD16, CASP1, CASP8AP2, CCR1, CCR2, CCR5, CCR7, CD151, CD164, CD52, CD69, CD72, CENPK, CHMP5, CHN1, CKS2, CLEC4A, CLIC3, CMPK2, CMTR2, CNEP1R1, CPOX, CRYBG1, CTSW, CUTC, CWC22, CX3CR1, CYSLTR1, DAPP1, DCK, DCPH1, DDX60, DDX60L, DEK, DHX58, DLG5, DNAAF2, DPH3, DTX3L, EIF2AK2, EIF3L, EMB, EPSTI1, ERAP2, ETFA, EVI2A, EVI2B, EXOC8, FAM241A, FAS, FBXO30, FBXO6, FGFR1OP2, FMN1, FMR1, FXYD2, FXYD6-FXYD2, GBP1, GBP2, GBP3, GBP5, GCA, GCH1, GIMAP1-GIMAP5, GIMAP2, GIMAP4, GIMAP6, GIMAP7, GMFG, GMNN, GNA13, GPR15, GPR171, GPR18, GPR183, GPR65, GSKIP, GSTO2, GTF2E1, GTF2H1, GTF2H2C, GTF2H2C_2, GZMA, GZMB, HAUS1, HAVCR2, HELLS, HERC5, HERC6, HIF1A, HLA-DOB, HLA-DQA1, HLA-DQA2, HLA-DRA, HLA-DRB1, HLA-DRB3, HLA-DRB4, HLA-DRB5, HMGB2, HSD17B11, HSH2D, IBTK, ICOS, IFI16, IFI27, IFI30, IFI35, IFI44, IFI44L, IFI6, IFIH1, IFIT1, IFIT2, IFIT3, IFIT5, IFITM1, IFITM3, IGF1R, IL10RA, IL15, IL18R1, IL18RAP, IL7R, IMPA1, IRF2, IRF7, ISG15, ISG20, ITGA4, ITM2A, JAK2, KAT2B, KBTBD8, KIF11, KIR2DL2, KIR2DS2, KIR3DL3, KLHDC7B, KLHL2, KLRC1, KLRC2, KPNA2, KYAT3, LAMP2, LAMP3, LAP3, LGALS3, LGALS3BP, LGALS9, LMBRD2, LPAR6, LY6E, LY96, LYSMD2, LYSMD3, MAGT1, MAL, MAP2K3, MAP3K5, MCOLN2, MFN1, MICAL2, MMP9, MORC3, MS4A1, MS4A6A, MSRA, MTHFD2, MTM1, MX1, MX2, NABP1, NCF2, NDUFAF1, NEXN, NFE2L3, NLRC5, NME4, NMI, NUSAP1, NXT2, OAS1, OAS2, OAS3, OASL, OSBPL11, PAG1, PAIP2B, PAN3, PARP12, PARP9, PARPBP, PBLD, PCLAF, PDCD10, PGAP1, PHF11, PI4K2B, PKD2, PLAC8L1, PLD3, PLSCR1, PMAIP1, PNPT1, POC5, PPM1K, PSMA4, PSMA6, PSMB9, PSMC6, PSPH, PTGER2, PTGR2, RAB10, RASGRP1, RBM38, RECQL, RGS1, RIGI, RNF149, RPL8, RRM2, RSAD2, RTP4, S100P, SAMD9, SAMD9L, SAMHD1, SAMSN1, SAT1, SCO2, SCRN3, SELL, SHFL, SLC25A32, SLC25A6, SLC39A10, SLF1, SLFN12, SMAD1, SMCHD1, SNX10, SP110, SP140, SPATS2L, SPSB1, SRGN, SS18L2, STAT1, STK17B, SUSD4, SWI5, TAF1D, TAGAP, TAP1, TBK1, TDP2, TIGIT, TLE2, TMEM123, TMEM154, TMSB4X, TMTC3, TNFAIP8, TNFSF10, TNFSF13B, TNIP3, TOGARAM1, TOP2A, TRAT1, TRIM16, TRIM22, TRIM5, TRIM6-TRIM34, TRMT1L, TSNAX, TST, TUBE1, TVP23B, UBE2D1, UBE2L6, USP18, UTS2, VRK2, WDSUB1, XAF1, YEATS4, ZC3H12D, ZCCHC18, ZMAT1, ZNF140, ZNF226, ZNF267, ZNF420, ZP3

Column: 12859_2021_4268_MOESM2_ESM.xlsx-Additional_file_2-RA
Genes (707): ABCA1, ABCG1, ABHD14B, ABHD3, ABLIM1, ABTB2, ACACB, ACCS, ACP3, ACTR2, ADAM10, ADAM28, ADAM9, ADGRE2, ADGRG1, ADM, ADTRP, AGAP9, AGFG1, AGL, AIM2, AKAP1, AKR1B1, AKR1C2, AKR1C3, ALCAM, ALOX5, ANKRD12, ANXA1, APBB1, APOL1, APOL6, ARAP2, ARFIP1, ARG1, ARHGAP1, ARHGAP33, ARL5B, ARVCF, ASPSCR1, ATF5, ATP1B1, ATP2B1, ATP6V1C1, AUTS2, BAIAP2, BAIAP2L2, BANK1, BATF, BAZ1B, BCAT1, BCL2A1, BIN1, BIRC3, BMERB1, BPGM, BSG, C12orf57, C1GALT1, C1GALT1C1, C2, C3AR1, C9orf72, CACNA2D2, CAMK1, CAPG, CAPN15, CAPZA2, CASP1, CASP3, CATSPER2, CCDC66, CCDC86, CCL4, CCL5, CCNA2, CCNB1IP1, CCPG1, CCR1, CCR2, CCR5, CCR7, CCRL2, CD14, CD1C, CD2, CD247, CD27, CD38, CD46, CD52, CD55, CD58, CD69, CDC42BPA, CDC42EP2, CDC50A, CDK5, CDKN1C, CEMIP2, CENPU, CES1, CFD, CHCHD10, CHML, CHMP5, CHN1, CHUK, CIRBP, CKAP2, CKS2, CLCF1, CLDND1, CLEC7A, CLU, CMPK2, CMSS1, CMTM6, CMTM8, CMTR2, COG6, COL18A1, COL6A1, COLGALT2, COLQ, COMMD8, CPD, CR1, CREB5, CREM, CRIM1, CRLF3, CRNKL1, CRYBG1, CRYZ, CSF2RB, CSGALNACT2, CSRNP1, CST7, CTBS, CTSL, CX3CR1, CXCR4, CYBB, CYBC1, CYP1B1, CYTIP, D2HGDH, DACT1, DCK, DCPH1, DDIT4, DDX54, DDX60, DDX60L, DEFA1, DEFA1B, DEFA3, DENND1B, DHRS3, DHRS9, DMXL1, DMXL2, DNAJB4, DNAJB9, DNAJC3, DOCK10, DOCK4, DPY19L1, DRAM1, DSC2, DSE, DTX3L, DUSP1, DUSP8, DYSF, EAF2, ECHDC2, ECT2, EDEM3, EFR3A, EGR1, ELL2, EMB, EMC2, ENOSF1, ENPP2, ENTPD1, EPB41L3, EPN1, EPSTI1, ERAP2, ERF, ERO1A, ETNK1, ETV7, EVI2A, EVI2B, EXOC5, F13A1, F5, FADS3, FAH, FAM107B, FAM13A, FAM177A1, FAM241A, FANCL, FAR2, FAS, FAXDC2, FBLN5, FBXO30, FBXO5, FCER1A, FCGBP, FCGR1A, FCGR2A, FCGR2C, FHL1, FKBP11, FKBP5, FKBP8, FLNB, FLVCR2, FNDC3B, FOS, FOSB, FOXO3B, FPGT, FPR1, FUT8, FYB1, FZD1, GADD45A, GADD45B, GALNT7, GASK1B, GBP1, GBP2, GBP3, GCA, GCH1, GDPD5, GGT7, GIGYF1, GIMAP2, GIMAP4, GK, GLIPR1, GMFB, GMNN, GNA15, GNAZ, GNG10, GNLY, GOLT1B, GP1BB, GPR137B, GPR157, GPR171, GPR18, GPR183, GPR65, GPRIN3, GRB10, GSKIP, GSN, GSTM1, GSTM2, GZMA, GZMB, GZMK, GZMM, H2AC18, H2AC6, H2BC11, H2BC21, H2BC5, HAT1, HERC5, HERC6, HES1, HK3, HLA-DMA, HLA-DPA1, HLA-DPB1, HLA-DQA1, HLA-DQB1, HLA-DRA, HLA-DRB4, HMGB3, HNMT, HOXC4, HP, HPGD, HSP90AB1, HSPA13, HSPA1A, HSPA1B, HSPA6, HSPBAP1, HYCC1, ICAM3, ICOS, IFI27, IFI44, IFI44L, IFIT1, IFIT3, IFNAR2, IFNGR1, IGK, IGSF6, IKZF2, IL15, IL18RAP, IL1R1, IL1R2, IL21R, IL2RG, IL7R, IMPA1, IMPA2, INO80E, INSIG2, IRAG2, IRF7, ISG15, ISG20, ITGAV, ITGB4, ITK, ITM2A, JAK2, JUND, JUP, KANK2, KBTBD11, KBTBD8, KCNJ15, KLF9, KLHL2, KLHL6, KLRB1, KLRK1, KPNA2, KYNU, LAIR2, LAMA5, LAMP3, LAP3, LARP1, LGALS8, LHFPL2, LIG4, LILRA4, LILRB2, LIMK2, LIN7A, LMNB1, LPAR6, LRRC37A, LTBP4, LXN, LY96, LYSMD3, LYZ, MAF, MAN2A1, MANEA, MAP3K8, MAP4, MARCHF1, MARCKS, MB21D2, MBOAT1, MCTP1, MCTP2, MEF2A, MEST, METTL4, MGAT4A, MIB1, MINPP1, MMP24OS, MMP9, MREG, MRPL13, MRPL50, MS4A1, MS4A4A, MSL3, MTMR6, MTSS1, MVP, MX1, MXRA7, MYC, MYH11, MYL5, MYO15B, MYOM2, NABP1, NAIP, NAMPT, NAT1, NCAPG2, NCF1, NCF2, NCF4, NCOR2, NCR3, NDC80, NDRG2, NEFL, NEK4, NETO2, NEURL1, NFE2L3, NFIC, NFIL3, NFIX, NID1, NIPSNAP3A, NMI, NPIPA8, NPRL3, NR1D1, NR4A2, NRAS, NUCLEOLIN, NUMA1, NUSAP1, OAS1, ORMDL1, OSBPL11, OSBPL3, OSM, OSTM1, OXR1, P2RX7, P2RY14, PAG1, PAPSS2, PARP12, PARP8, PARP9, PCNA, PCSK5, PCYOX1, PDCD10, PDGFC, PDGFD, PDK1, PEBP1, PELP1, PEMT, PGAP6, PGM2, PHTF1, PHYH, PI4K2B, PID1, PILRB, PIM1, PIM2, PKD1, PLAAT3, PLAC8, PLBD1, PLCB1, PLCG2, PLEKHF2, PLSCR1, PLXDC2, PNP, PNPLA8, POLD2, POLI, POLR2J3, POU2AF1, PPBP, PPFIBP2, PPIP5K2, PPP1R15A, PRKACB, PRXL2B, PSMB9, PSPH, PTBP2, PTGDS, PTMS, PTPN22, PTPRC, PTPRS, PTTG1IP, RAB12, RAB27A, RAB31, RAB8B, RACGAP1, RANBP1, RAP2C, RASA4, RASA4B, RASGRP1, RBBP8, RBM43, RBM47, RCBTB1, RCSD1, RDH13, RECQL, RESF1, RGCC, RGS1, RHOB, RIGI, RIT1, RMI1, RP2, RPL22L1, RPS26, RRP9, RSAD2, RTP4, RUBCNL, S100A8, S100A9, S100P, S1PR5, SAMD9, SAMD9L, SAMSN1, SAMTOR, SAR1B, SARDH, SC5D, SCAF4, SCOC, SCRN1, SEC24A, SECTM1, SEL1L3, SELENOT, SELL, SERPINA1, SERPINE2, SERTAD1, SETBP1, SF1, SGMS1, SGTB, SH3PXD2A, SIGLEC1, SIK1, SKIL, SLA, SLC12A6, SLC16A7, SLC1A5, SLC25A40, SLC29A1, SLC2A14, SLC2A3, SLC30A7, SLC31A2, SLC35A5, SLC37A3, SLC38A6, SLC39A8, SLC5A3, SLC6A8, SLF1, SLFN11, SLFN12, SLPI, SMC4, SMCO4, SMIM3, SMN1, SMN2, SNX10, SNX16, SOAT1, SOCS3, SORBS3, SPAG1, SPCS3, SPTBN1, SQOR, SRGN, SRRM2, ST8SIA4, STAB1, STAMBPL1, STARD4, STAT1, STAU2, STEAP4, STK17A, STK17B, STK26, STT3B, SUB1, SUCLA2, SULT1B1, SYK, TAGLN, TAP1, TARP, TBKBP1, TCF7L2, TENT5C, TFEC, TFRC, TGFBR3, THAP5, THBD, THBS1, THEMIS2, TIGAR, TIMP1, TLE2, TLR1, TLR2, TLR4, TLR7, TLR8, TMEM140, TMEM156, TMEM167A, TMEM176A, TMEM176B, TMEM33, TMEM35B, TMEM71, TMX1, TNFAIP8, TNFSF10, TNFSF13B, TNXB, TOMM22, TP53I3, TPD52, TPM2, TPP1, TPPP3, TPST1, TPST2, TRAF3IP3, TRAM1, TRAT1, TREM1, TRIM22, TRIM66, TSPOAP1, TSPYL2, TTC39B, TUBB2A, TUT1, TWSG1, TXNDC5, TXNDC9, TXNIP, TYMP, TYMS, UBASH3B, UBE2J1, UBE2W, UGDH, UPK3BL1, UTS2, VIPR1, VMP1, VWA5A, WASHC4, WDFY3, WDR11, WIPI1, WWC3, XCL1, XRCC4, YBEY, YBX3, ZBTB16, ZBTB20, ZBTB21, ZBTB41, ZCCHC24, ZDHHC20, ZEB2, ZFP36L2, ZFYVE16, ZNF184, ZNF219, ZNF267, ZNF292, ZNF331, ZNF358, ZNF580, ZNF644, ZNF700, ZNF708, ZNF92, ZWINT

Column: 12859_2021_4268_MOESM2_ESM.xlsx-Additional_file_2-T1D
Genes (260): ABCB6, ABHD11, ADGRE2, ADK, AFAP1, AFDN, ANKDD1A, ANKRD36, ANKRD37, ANPEP, ARL4A, ARL4C, ARPIN-AP3S2, ARSA, ASCL2, ASF1B, ATP10D, AURKB, BEGAIN, BHLHE40, BRCA1, BTN3A2, C1orf54, CA2, CACNB4, CALHM6, CATSPERG, CCDC24, CD69, CD83, CD9, CDK11A, CEACAM21, CEP19, CFAP20, CHST15, CIMAP1B, CISH, CKAP4, CKS2, CLEC18A, COL18A1, COPS9, CORO1C, CORO2A, CPT1A, CRIM1, CRY1, CSRNP1, CXCL8, CXCR4, CYCS, DBP, DCAF12, DDIT4, DDX60, DHRS9, DLG5, DNAAF11, DNAJB5, DOK3, DPYSL2, DUSP1, DUSP2, DUSP8, E2F2, EGR1, EGR3, EIF1AX, ENC1, EPSTI1, ERAP2, F5, FADS2, FKBP5, FLNB, FOS, FOSB, FOSL2, GAA, GABARAPL1, GADD45G, GBP5, GIMAP8, GPHRA, GSTM2, H1-0, H2AC18, H2AC19, H4C14, HDAC9, HERC5, HES4, HLA-DOB, HLA-DRB5, HMGB3, HSDL2, HSPA13, HSPA1A, HSPA1B, HSPA1L, HSPE1-MOB4, IER3IP1, IFI44, IFI44L, IFI6, IFIT1, IFIT2, IFIT3, IFITM3, IL15, ING2, INSIG1, ISG15, ITGB4, JMY, JUN, KBTBD7, KCTD12, KCTD15, KCTD21, LPP, LY6G5C, LYZ, MAFB, MAP1LC3A, MAP1LC3B2, MARCHF1, MFHAS1, MMP9, MOB3B, MRPL23, MXRA7, MYBL1, NAIP, NBPF3, NDST1, NOCT, NPHP3, NPIPB11, NPIPB3, NR2F6, NR4A2, NUP43, NUSAP1, OAS3, OASL, OCLN, OSM, P2RX7, PADI4, PANX1, PAX8, PCED1B, PDE1B, PDK4, PDLIM1, PGAP1, PGD, PLEKHG2, PLEKHG3, PLGLB1, PLGLB2, PLK1, PLP2, PLSCR1, PMAIP1, PMF1-BGLAP, POFUT3, POLR2J2, POLR2J3, POMZP3, PRAM1, PTPN4, PTPRS, PWP2, RASA4, RASA4B, RASGRP4, RBKS, REL, RGPD2, RGPD5, RGS1, RIMKLB, RNASEH2B, RNF144B, RPL35, RPL37A, RPS15A, RPS21, RPS26, RPS29, RSAD2, SCARF2, SCML1, SERF1B, SERTAD1, SETD9, SKIL, SLC25A20, SLC2A13, SLC2A3, SLC2A9, SLC7A5, SMAD7, SMDT1, SMN2, SNRNP25, SNRNP35, SNX22, SOCS3, SPACA9, SPATA6, SPATS2L, SPDYE2, SPECC1, SPOPL, STARD3NL, SULF2, SUSD3, SYK, TAP2, TBC1D3L, TCF7, TCTN1, TENM1, TGIF1, THAP8, THNSL2, TIPE2, TK1, TLR4, TMEM11, TMEM156, TMEM88, TNFAIP3, TNFSF12-TNFSF13, TNFSF13B, TTC21A, TXNDC5, U2AF1, UCP2, UHRF1, UPK3BL1, VAMP1, VAMP5, WASHC1, WDR97, XAF1, ZNF100, ZNF185, ZNF354A, ZNF543, ZNF595, ZNF605, ZNF708, ZNF736, ZNF768, ZNRF1

Column: 12859_2021_4268_MOESM2_ESM.xlsx-Additional_file_2-SSc
Genes (41): ABCB1, ATF3, C1QB, CD300A, CD93, CFH, CLIC3, CXCL10, EPSTI1, FCGR1A, HERC5, HOOK1, IFI27, IFI44, IFI44L, IFI6, IFIT2, ISG15, LRG1, LSR, LY96, MME, MMP9, MS4A4A, MX1, NCALD, PARP14, PDGFD, PRSS23, RNASE1, RORC, RSAD2, S100P, SAMD9L, SIDT1, SLAMF8, SLC2A5, SPP1, TLR7, USP18, ZBTB16
